Source: Rummagene, which extracts columns of genes from supplementary tables. Genes are given as human symbols even where the study used another organism, and not in the table's order.

Genes (19): ASXL1, CBL, CEBPA, DNMT3A, ETV6, EZH2, FLT3, IDH1, IDH2, JAK2, KRAS, NRAS, RUNX1, SF3B1, SRSF2, TET2, TP53, U2AF1, ZRSR2
Column: bty518_supplementary_data_s3.xlsx-TP_Mutations-Gene; bty518_supplementary_data_s3.xlsx-TN_Variants_Filter_2-Gene; bty518_supplementary_data_s3.xlsx-TN_Variants_Filter_1-Gene; bty518_supplementary_data_s5.xlsx-TN_Mutations_Filter_2-Gene; bty518_supplementary_data_s2.xlsx-TN_Mutations_Filter_2-Gene; and 4 more
Caption: displayed in Figure 4 and Table 3 (for details see Supplementary Tables S5–S9 and **Supplementary Data S3**)  Click here for additional data file

Genes (8): ASXL1, DNMT3A, ETV6, EZH2, RUNX1, TET2, TP53, ZRSR2
Column: bty518_supplementary_data_s3.xlsx-TP_Polymorphisms-Gene
Caption: displayed in Figure 4 and Table 3 (for details see Supplementary Tables S5–S9 and **Supplementary Data S3**)  Click here for additional data file

Genes (7): ASXL1, DNMT3A, EZH2, RUNX1, TET2, TP53, ZRSR2
Column: bty518_supplementary_data_s3.xlsx-FN_Mutations-Gene
Caption: displayed in Figure 4 and Table 3 (for details see Supplementary Tables S5–S9 and **Supplementary Data S3**)  Click here for additional data file

Genes (8): ASXL1, CBL, CEBPA, ETV6, IDH1, TET2, TP53, ZRSR2
Column: bty518_supplementary_data_s3.xlsx-FP_Mutations-Gene
Caption: displayed in Figure 4 and Table 3 (for details see Supplementary Tables S5–S9 and **Supplementary Data S3**)  Click here for additional data file

Genes (10): ASXL1, DNMT3A, EZH2, IDH2, JAK2, RUNX1, SF3B1, SRSF2, TET2, ZRSR2
Column: bty518_supplementary_data_s5.xlsx-TP_Mutations-Gene
Caption: Click here for additional data file

Genes (6): ASXL1, ETV6, EZH2, RUNX1, TET2, TP53
Column: bty518_supplementary_data_s5.xlsx-TP_Polymorphisms-Gene
Caption: Click here for additional data file

Genes (12): ASXL1, CEBPA, DNMT3A, ETV6, EZH2, JAK2, KRAS, RUNX1, SF3B1, TET2, TP53, ZRSR2
Column: bty518_supplementary_data_s5.xlsx-FP_Mutations-Gene
Caption: Click here for additional data file

Genes (7): ASXL1, CEBPA, ETV6, RUNX1, TET2, TP53, ZRSR2
Column: bty518_supplementary_data_s5.xlsx-TN_Mutations_Filter_1-Gene
Caption: Click here for additional data file

Genes (16): ASXL1, CBL, DNMT3A, ETV6, EZH2, IDH2, JAK2, KRAS, NRAS, RUNX1, SF3B1, SRSF2, TET2, TP53, U2AF1, ZRSR2
Column: bty518_supplementary_data_s2.xlsx-TP_Mutations-Gene
Caption: 2 (for details see Supplementary Tables S3 and S4 and Supplementary Data S1 and **S2**)  Click here for additional data file

Genes (10): ASXL1, CBL, CEBPA, DNMT3A, ETV6, EZH2, RUNX1, TET2, TP53, ZRSR2
Column: bty518_supplementary_data_s2.xlsx-TP_Polymorphisms-Gene
Caption: 2 (for details see Supplementary Tables S3 and S4 and Supplementary Data S1 and **S2**)  Click here for additional data file

Genes (6): ASXL1, DNMT3A, SF3B1, SRSF2, TET2, TP53
Column: bty518_supplementary_data_s2.xlsx-FN_Mutations-Gene
Caption: 2 (for details see Supplementary Tables S3 and S4 and Supplementary Data S1 and **S2**)  Click here for additional data file

Genes (13): ASXL1, CEBPA, DNMT3A, EZH2, JAK2, KRAS, NRAS, RUNX1, SRSF2, TET2, TP53, U2AF1, ZRSR2
Column: bty518_supplementary_data_s2.xlsx-FP_Mutations-Gene
Caption: 2 (for details see Supplementary Tables S3 and S4 and Supplementary Data S1 and **S2**)  Click here for additional data file

Genes (14): ASXL1, DNMT3A, ETV6, EZH2, IDH2, JAK2, NRAS, RUNX1, SF3B1, SRSF2, TET2, TP53, U2AF1, ZRSR2
Column: bty518_supplementary_data_s1.xlsx-TP_Mutations-Gene
Caption: summed up in Table 2 (for details see Supplementary Tables S3 and S4 and **Supplementary Data S1**)  Click here for additional data file

Genes (7): ASXL1, ETV6, EZH2, RUNX1, TET2, TP53, ZRSR2
Column: bty518_supplementary_data_s1.xlsx-TP_Polymorphisms-Gene
Caption: summed up in Table 2 (for details see Supplementary Tables S3 and S4 and **Supplementary Data S1**)  Click here for additional data file

Genes (8): ASXL1, CEBPA, DNMT3A, EZH2, RUNX1, TET2, TP53, ZRSR2
Column: bty518_supplementary_data_s1.xlsx-TN_Mutations_Filter_2-Gene
Caption: summed up in Table 2 (for details see Supplementary Tables S3 and S4 and **Supplementary Data S1**)  Click here for additional data file

Genes (27): ASXL1, BCORL1, CALR, CBL, CEBPA, CUX1, DNMT3A, EZH2, FLT3, GATA2, IDH2, IKZF1, JAK2, KRAS, MPL, NPM1, NRAS, PHF6, PTPN11, RUNX1, SF3B1, SRSF2, STAG2, TET2, TP53, WT1, ZRSR2
Column: bty518_supplementary_data_s6.xlsx-TP_Mutations-Gene
Caption: Click here for additional data file

Genes (12): ASXL1, ATRX, BCORL1, CBLC, CDKN2A, EZH2, HRAS, KDM6A, KIT, NOTCH1, TET2, TP53
Column: bty518_supplementary_data_s6.xlsx-TP_Polymorphisms-Gene
Caption: Click here for additional data file

Genes (27): ASXL1, ATRX, BCOR, BCORL1, CBL, CDKN2A, CEBPA, CSF3R, CUX1, DNMT3A, EZH2, FLT3, GATA2, HRAS, IKZF1, KDM6A, KMT2A, NOTCH1, NRAS, PHF6, RAD21, RUNX1, SMC3, STAG2, TET2, TP53, ZRSR2
Column: bty518_supplementary_data_s6.xlsx-FP_Mutations-Gene
Caption: Click here for additional data file

Genes (49): ABL1, ASXL1, ATRX, BCOR, BCORL1, CALR, CBL, CBLB, CBLC, CDKN2A, CEBPA, CSF3R, CUX1, DNMT3A, ETV6, EZH2, FBXW7, FLT3, GATA1, GATA2, GNAS, HRAS, IDH1, IDH2, IKZF1, JAK2, KDM6A, KIT, KMT2A, KRAS, MYD88, NOTCH1, NPM1, NRAS, PHF6, PTEN, RAD21, RUNX1, SETBP1, SF3B1, SMC1A, SMC3, SRSF2, STAG2, TET2, TP53, U2AF1, WT1, ZRSR2
Column: bty518_supplementary_data_s6.xlsx-TN_Mutations_Filter_2-Gene
Caption: Click here for additional data file

Genes (53): ABL1, ASXL1, ATRX, BCOR, BCORL1, BRAF, CALR, CBL, CBLB, CBLC, CDKN2A, CEBPA, CSF3R, CUX1, DNMT3A, ETV6, EZH2, FBXW7, FLT3, GATA1, GATA2, GNAS, HRAS, IDH1, IDH2, IKZF1, JAK2, KDM6A, KIT, KMT2A, KRAS, MPL, MYD88, NOTCH1, NPM1, NRAS, PDGFRA, PHF6, PTEN, PTPN11, RAD21, RUNX1, SETBP1, SF3B1, SMC1A, SMC3, SRSF2, STAG2, TET2, TP53, U2AF1, WT1, ZRSR2
Column: bty518_supplementary_data_s6.xlsx-TN_Mutations_Filter_1-Gene
Caption: Click here for additional data file

Genes (16): ASXL1, CBL, CEBPA, DNMT3A, FLT3, GATA2, IDH2, JAK2, KRAS, NPM1, NRAS, PTPN11, RUNX1, TET2, TP53, WT1
Column: bty518_supplementary_data_s10.xlsx-TP_Mutations-Gene
Caption: Click here for additional data file

Genes (7): ASXL1, CEBPA, DNMT3A, GATA2, KIT, TET2, TP53
Column: bty518_supplementary_data_s10.xlsx-TP_Polymorphisms-Gene
Caption: Click here for additional data file

Genes (19): ASXL1, BRAF, CBL, CEBPA, DNMT3A, FLT3, GATA2, IDH1, IDH2, JAK2, KIT, KRAS, NPM1, NRAS, PTPN11, RUNX1, TET2, TP53, WT1
Column: bty518_supplementary_data_s10.xlsx-TN_Mutations_Filter_2-Gene
Caption: Click here for additional data file

Genes (14): ASXL1, CBL, CEBPA, DNMT3A, FLT3, GATA2, IDH2, KIT, KRAS, NPM1, NRAS, RUNX1, TET2, TP53
Column: bty518_supplementary_data_s10.xlsx-TN_Mutations_Filter_1-Gene
Caption: Click here for additional data file

Genes (15): ASXL1, CBL, DNMT3A, ETV6, EZH2, IDH1, IDH2, JAK2, KRAS, RUNX1, SF3B1, SRSF2, TET2, TP53, U2AF1
Column: bty518_supplementary_data_s4.xlsx-TP_Mutations-Gene
Caption: Click here for additional data file

Genes (6): ASXL1, DNMT3A, EZH2, TET2, TP53, ZRSR2
Column: bty518_supplementary_data_s4.xlsx-TP_Polymorphisms-Gene
Caption: Click here for additional data file

Paper: PMC6289140
